Paper: PMC6755142
Source: Rummagene, which extracts columns of genes from supplementary tables. Genes are given as human symbols even where the study used another organism, and not in the table's order.

Column: PHY2-7-e14214.nxml--pg_mL
Caption: shown to contribute to the ability of O3 to induce AHR (Shore et al., 200**1**)  BAL cytokines and chemokines in sham surgery, castrated, placebo, or flutamide‐treated O3‐exposed miceIL‐1βIL‐5IL‐9CCL2CCL3CCL4CXCL1CXCL2CXCL9IP‐10
Genes (6): CCL3, CCL4, CXCL1, CCL2, CXCL9, CXCL2
